Paper: PMC7309951
Source: Rummagene, which extracts columns of genes from supplementary tables. Genes are given as human symbols even where the study used another organism, and not in the table's order.

Column: CPR-53-e12832.nxml--Homologous_genes
Caption: 438 kinase‐coding genes. 34 , 35 To screen these genes, an RNAi library contains **2**  The homologous genes of dauer‐related genes in regulating tumour cell proliferation and metabolismAKT2PIM3ROR1TWF1CDK1CDK16ACVR1CAXLGSK3BNPR1PRKAA1CDK‐5CSNK1DMAPK15PDK1CDK14CDK11BCDK20Irak4FERTTBK2MAP4K3PKN3ERBB4WRAP53DCAF4L2MAPK7
Genes (25): ROR1, CDK11B, PKN3, MAPK15, CDK1, CDK14, PRKAA1, GSK3B, ACVR1C, AKT2, CDK20, CDK16, AXL, FER, CSNK1D, DCAF4L2, WRAP53, PDK1, MAPK7, ERBB4, NPR1, TWF1, TTBK2, PIM3, MAP4K3
